Gene lists read by software from the paper's tables and supplementary files (Rummagene). Names were converted to human gene symbols, whatever the organism studied; row order is not kept.

Genes (22): PSMB7, SERPINA1, SENP5, ITPKB, TLDC2, CPM, DNAJC5B, MPO, PTCD2, TOM1L2, ACTN1, LZTFL1, ACOT7, ABTB2, FBXO31, DNMT3A, AHRR, ZFPM1, F2RL3, ZBTB16, NISCH, AIM2
Column: 13148_2021_Article_1078.nxml--Model_3
Caption: Out of the 3**4**  CpGs differentially methylated in association with incident coronary/cardiovascular disease in the fixed-effects meta-analyses of the samples from the Women’s Health Initiative (WHI) and the Framingham Offspring Study (FOS)GeneIntergenicAHRRPTCD2MPO

Genes (42): SCN8A, ZDHHC14, SENP5, CYTH1, SERPINA1, ZFPM1, FBXO31, HDLBP, PSMB7, LZTFL1, CPM, VWCE, ARID5B, AHRR, DOCK3, NID1, APOA2, SLC25A33, NISCH, SIN3A, SLC47A1, CAPN2, AIM2, DIPK1A, F2RL3, PTCD2, DMXL2, ABTB2, ZBTB16, MPO, ACTN1, TOM1L2, ACTMAP, TLDC2, DNAJC5B, DNAH2, DNMT3A, TRAP1, ACOT7, ARID3A, NRCAM, ITPKB
Column: 13148_2021_1078_MOESM2_ESM.xlsx-Table_S1-Unnamed_3
Caption: < 10–5, and their Manhattan and Q-Q plots are shown in the Additional file **2**  Additional file 2: Table S1. Discovery stage of the EWAS on acute myocardial infarction (REGICOR-1 sample). Model 1 was adjusted for estimated cell counts and two surrogate variables. Model 2 was further adjusted for smoking status. Model 3 was additionally adjusted for diabetes, hypercholesterolemia and hypertension. Coefficients, standard errors and p-values are given for each model before and after the correction of the inflation using the bacon R package. Suggestive significant associations (p-value<10-5) are in bold. The total number of suggestive significant associations in each model is given. Table S2. Meta-analyses of the results from the discovery (REGICOR-1) and the validation stage (REGICOR-2). Model 1 was adjusted for estimated cell counts and two surrogate variables. Model 2 was further adjusted for smoking status. Model 3 was additionally adjusted for diabetes, hypercholesterolemia and hypertension. Coefficients, standard errors and p-values of REGICOR-1 are those corrected with the bacon R package. Significant associations (p-value<6.17 × 10-8) are highlighted in bold. The total number of significant associations in each model is given. Table S3. Meta-analysis of the results from the follow-up association studies performed in the samples with incident cases of cardiovascular (CVD) and coronary heart disease (CHD). Model 1 was adjusted for age, estimated cell counts and two surrogate variables (plus ethnicity in WHI and sex in FOS). Model 2 was further adjusted for smoking status. Model 3 was additionally adjusted for diabetes, hypercholesterolaemia and hypertension. Significant associations (4.17 × 10-3) found in the fixed-effects meta-analysis are highlighted in bold. The total number of significant associations in each model is given. Table S4. Utility of the methylation risk scores (MRS): association with cardiovascular (CVD) or coronary (CHD) incidence and assessment of their predictive capacity. MRSs were based on the results from model 1 of incident CHD and CVD. Analyses of the association with the CVD or CHD incidence were adjusted for age, sex, total cholesterol and HDL-C levels, diabetes, smoking status, systolic blood pressure, and hypertensive treatment, which are the cardiovascular risk factors considered in the Framingham risk function. Analysis of the improvement in the predictive capacity of the Framingham function was performed with and without the corresponding MRS. Table S5. Results of the Wald ratio method applied to determine the causality between the identified CpGs and coronary heart disease or myocardial infarction

Genes (43): MPO, TRAP1, PTCD2, HDLBP, NISCH, APOA2, DNMT3A, ZDHHC14, AHRR, SIN3A, ITPKB, SCN8A, SLC47A1, SEPTIN9, DOCK3, ACTN1, ZBTB16, CYTH1, DNAH2, DMXL2, NRCAM, SERPINA1, NID1, CAPN2, PSMB7, ABTB2, SLC25A33, CPM, FBXO31, TLDC2, VWCE, SENP5, ACOT7, F2RL3, DIPK1A, TOM1L2, DNAJC5B, ARID3A, ARID5B, AIM2, LZTFL1, ZFPM1, ACTMAP
Column: 13148_2021_1078_MOESM2_ESM.xlsx-Table_S2-Unnamed_3

Genes (9): AHRR, NISCH, ACTN1, PTCD2, AIM2, F2RL3, MPO, ZFPM1, TLDC2
Column: 13148_2021_1078_MOESM2_ESM.xlsx-Table_S3-Unnamed_3

Paper: PMC8061080
